Paper: PMC1501050
Source: Rummagene, which extracts columns of genes from supplementary tables. Genes are given as human symbols even where the study used another organism, and not in the table's order.

Column: 1471-2105-7-194-S1.txt--Name
Caption: results generated for PC7 are provided as an example in the supplemental files: [see **Additional file 1**]  Additional File 1The supplemental files provided with this publication are only a representative set of those generated by the PCA interpretation software. The complete collections of PCA interpretation results for both the GNF and diabetes datasets are provided as a supplement to this publication at [35].Tab-delimited text file listing the high and low extreme genes for PC7, including PC7 coefficient and additional GNF gene annotations: ProbeId, Name, Aliases, Description, Function and Protein Families  Click here for file
Genes (75): ADAMTS1, AHR, ALDH1A3, ALDH5A1, ANXA1, CALD1, CAV1, CAV2, CAVIN1, CCN1, CCN2, CD74, COL16A1, COL1A1, COL1A2, COL3A1, COL4A1, COL5A2, COL6A1, COL6A2, COL6A3, CORO1A, CPD, CRIM1, CTBP2, DCN, EFEMP1, EMP1, F3, FBN1, FN1, FXR1, GJA1, HLA-DQB1, IDH2, IGFBP7, IGL, IL1R1, IL6ST, IRAG2, ITGAV, KCTD12, LAMB1, LATS2, LUM, MFAP2, MFAP5, MGP, MYH11, MYL9, NCF1, NRP1, PAM, PLK2, PLOD2, PLS3, PPP1R16B, PRSS23, PTPRCAP, PXDN, RCN2, SEMA3C, SEPTIN10, SERPINH1, SMARCA1, SNX7, SPARC, TAGLN, TCEAL9, THBS1, TPM1, TPM2, TSPAN6, UCP2, VCAN

Column: 1471-2105-7-194.nxml--Name
Caption: PC21 Low Extreme Genes. Detailed info for (n = 49) extreme genes in PC21 set L21, ordered most extreme first, including common name, description, and associated Gene Ontology terms (provided with the GNF dataset). These extreme genes are shown as blue points in Figure 3CkmACTA1MYH7TPM1MYL1TNNC1PPP1R1ATNNC2TNNT1KRT14TTIDHUMMLC2BTRIMTTNCSRP3MBENO3NTRK2MYL2TFACSL1MYBPC1S100A2PYGMACTN2MYBPC2UCP2NEBIDH2CSTAMYH2KRT4CLIC6SPRR1ATNNI2TNNI1LDB3CRYABHFL1S100A1HSPB8PPFIBP2GHRMGC42493SCDhIAN2PDE4DIPHBA2
Genes (45): ACSL1, ACTA1, ACTN2, CFHR1, CLIC6, CRYAB, CSRP3, CSTA, ENO3, GHR, HBA2, HSPB8, IDH2, KRT14, KRT4, LDB3, MB, MYBPC1, MYBPC2, MYH2, MYH7, MYL1, MYL11, MYL2, MYOT, NEB, NTRK2, PDE4DIP, PPFIBP2, PPP1R1A, PYGM, S100A1, S100A2, SCD, SPRR1A, TF, TNNC1, TNNC2, TNNI1, TNNI2, TNNT1, TPM1, TRAT1, TTN, UCP2
